Source: Rummagene, which extracts columns of genes from supplementary tables. Genes are given as human symbols even where the study used another organism, and not in the table's order.

Genes (14): DIO1, DIO2, DIO3, GAPDH, GPX1, GPX2, GPX3, GPX4, SELENOH, SELENOO, SELP, SEPHS2, TXNRD1, TXNRD2
Column: 40104_2022_Article_773.nxml--Genes
Caption: PCR Detection System (Applied Biosystems, Carlsbad, USA). Real-time PCR data were analysed using the **2**  Primer sequences for the target and reference genesMYHCIReverseMYHCIIaMYHCIIxMYHCIIbGPX1GPX2GPX3GPX4SELPTXNRD1TXNRD2SELWSEPHS2SELOSELHDIO1DIO2DIO3GAPDH

Paper: PMC9635109
